Gene lists read by software from the paper's tables and supplementary files (Rummagene). Names were converted to human gene symbols, whatever the organism studied; row order is not kept.

Genes (17): CCR7 CD14 CD19 CD27 CD34 CD38 CD4 CD69 CD83 CD86 CD8A CX3CR1 IL3RA IL7R NCAM1 PTPRC TFRC
Column: 41590_2025_2135_MOESM2_ESM.xlsx-Table_8_Ab_for_lineage_panel-Antibody

Genes (20): CCR4 CCR6 CCR7 CD14 CD19 CD28 CD38 CD4 CD40LG CD69 CD8A CX3CR1 CXCR3 CXCR5 ENTPD1 FAS IL7R TFRC TIGIT TNFRSF9
Column: 41590_2025_2135_MOESM2_ESM.xlsx-Table_9_Ab_for_AIM_assay-Antibody

Genes (18): CCR7 CD14 CD19 CD27 CD38 CD4 CD8A CX3CR1 CXCR3 ENTPD1 EOMES FAS HAVCR2 HNF1A IL7R LAG3 TBX21 TIGIT
Column: 41590_2025_2135_MOESM2_ESM.xlsx-Table_11_Ab_tetramer_staining-Antibody

Paper: PMC12043503
